Gene lists read by software from the paper's tables and supplementary files (Rummagene). Names were converted to human gene symbols, whatever the organism studied; row order is not kept.

Genes (14): BAX, BCL2, BGN, CCL11, CCL2, CCL5, CCND1, COL5A1, CYP24A1, GAPDH, LUM, MMP2, TIMP1, VDR
Column: jaa-13-249.nxml--Gene
Caption: gene targets (fibrogenic markers or CC-chemokines) and their related p values are listed in **Table 2**  The mRNA Expression and Protein Level of Fibrogenic Markers and CC-Chemokines, Intra-and Inter-Groups’ ComparisonsFibrogenic MarkersmRNA Expression (Mean Difference ± SEM)FN 1LUMBGNCOL5A1MMP2TIMP1CCL2CCL5CCL11aFibronectin 1LumicanMCP1RANTESEotaxin-1Intra-groups’ NHBFCs or DHBFCs vs unstimulated NHBFCs comparisonsmRNA expression (Mean difference ± SEM)

Genes (8): BGN, CCL11, CCL2, CCL5, COL5A1, LUM, MMP2, TIMP1
Column: jaa-13-249.nxml--Inter-Groups_NHBFCs_vs_DHBFCs_Comparisons

Paper: PMC7492716
